Source: Rummagene, which extracts columns of genes from supplementary tables. Genes are given as human symbols even where the study used another organism, and not in the table's order.

Genes (110): ABCB7 ABTB1 ACBD4 AMT ANKHD1 ANKLE2 ARMCX6 ATF6B B4GALT3 BAX CDC27 CDK11A CELF2 CEP70 CHTF18 CIITA CRYZL1 CSNK1D CXXC1 DDX55 DECR2 DENND4C DOCK2 DPY30 DRAM2 DVL2 EI24 EIF2B4 ERCC3 ERGIC3 ETAA1 FAAH FTCDNL1 FYRD1 GPR108 GTF2I HINT2 HSH2D HSPBP1 IFI27L1 IL17RC INO80D KCNN4 KEL LEO1 LRRC75B LYSMD2 MAP3K7 ME2 MED6 METTL3 MICAL1 MPL MPV17 MRPS18C MTCH1 NAP1L4 NBPF14 NDRG2 NOP58 NR2C2AP NSMAF NSMCE4A NSUN2 NUP160 OXA1L OXNAD1 PARP2 PIGB PPP1R12A PRKRIP1 RASA2 RBM18 RIOK1 RPL7L1 RWDD4 SAPCD1 SEPTIN2 SEPTIN6 SERBP1 SLC43A1 SLC43A3 SLC75A1 SNRPN SNW1 SYVN1 TBC1D13 TCEA2 TCF25 TEX30 THOC3 TMEM161A TMEM218 TMF1 TPGS2 TRMT61B TSLIG3C TTC24 TTI1 UBA7 UPF3A USP15 UXS1 VEZF1 VRK1 WASHC4 YY1AP1 ZC3H14 ZDHHC16 ZNF326
Column: BNEO_NEO-2024-000213-mmc4.xlsx-A3SS-GeneID; BNEO_NEO-2024-000213-mmc4.xlsx-A3SS-geneSymbol

Genes (84): ACCS ACSL1 ANAPC7 ARHGAP9 ARHGEF39 ATXN7 CCDC107 CCSER2 CDK10 CLCC1 COPS3 CRELD1 CYTH1 DCAF1 DHX15 DROSHA ECD EED EFTUD2 FAM193B FN3KRP FZD3 GPAT4 GTSF1 HARS2 HCFC1 IFNAR1 IL27RA ITGB2 ITSN2 KNOP1 LCMT1 MAP3K3 MCTP1 MGA MRPS18C MTDH MZB1 NAXD NR1H3 NSMCE4A NUDT17 NUP160 NUP85 ORC4 PCYT2 PHF20L1 PIP4K2C PRELID2 PSMC6 QTGAL RAB28 RAD1 RAD50 RALGDS RASA2 RDH11 RIDA RNPEP RWDD4 SACM1L SELP SF3B1 SLC25A13 SLC35A1 SLC35D4 SLC35H1 SLC38A10 SLC9D1 SNRPN SNX5 SRSF6 TANK TGDS TMED5 TRIM33 TRIM4 TTI1 UBE2J2 UGP2 VBP1 WDR11 XPO6 ZMYM5
Column: BNEO_NEO-2024-000213-mmc4.xlsx-SE-GeneID; BNEO_NEO-2024-000213-mmc4.xlsx-SE-geneSymbol

Genes (10): AMT C1orf35 FBXO9 GPR108 MICAL1 MKRN1 RIPOR1 SIRT7 TMEM161A USP21
Column: BNEO_NEO-2024-000213-mmc4.xlsx-RI-GeneID; BNEO_NEO-2024-000213-mmc4.xlsx-RI-geneSymbol

Genes (17): ANKRD16 BRD2 CCNC CEP131 DDX47 INTS14 IRF3 KIT LRRC34 MITD1 NCBP2 ORC4 P3H1 PACC1 RALGDS TRIM4 ZNF76
Column: BNEO_NEO-2024-000213-mmc4.xlsx-A5SS-GeneID; BNEO_NEO-2024-000213-mmc4.xlsx-A5SS-geneSymbol

Genes (10): CHD2 CNOT9 DAGLB FLAD1 HACD4 HMGN5 MRPS18C ORC4 SLC22A17 SNRPN
Column: BNEO_NEO-2024-000213-mmc4.xlsx-MXE-GeneID; BNEO_NEO-2024-000213-mmc4.xlsx-MXE-geneSymbol

Genes (176): ABCB7 ABTB1 ACCS ACSL1 AMT ANAPC7 ANKHD1 ANKLE2 ANKRD16 ARHGEF39 ATF6B ATXN7 B4GALT3 BAX BRD2 C1orf35 CCDC107 CCSER2 CDC27 CDK10 CDK11A CEP70 CHD2 CHTF18 CIITA CLCC1 CNOT9 COPS3 CRELD1 CRYZL1 CSNK1D CXXC1 DAGLB DDX55 DECR2 DENND4C DHX15 DOCK2 DRAM2 DROSHA DVL2 ECD EED EI24 EIF2B4 ERCC3 ERGIC3 ETAA1 FAAH FAM193B FBXO9 FLAD1 FN3KRP FTCDNL1 FZD3 GPR108 GTF2I GTSF1 HARS2 HCFC1 HINT2 HMGN5 HSH2D HSPBP1 IFI27L1 IFNAR1 IL17RC INO80D INTS14 IRF3 ITGB2 ITSN2 KCNN4 KEL KIT KNOP1 LCMT1 LEO1 LRRC34 LYSMD2 MAP3K7 MCTP1 ME2 MED6 METTL3 MGA MICAL1 MITD1 MKRN1 MPL MRPS18C MTCH1 MTDH MZB1 NAP1L4 NAXD NBPF14 NCBP2 NR1H3 NR2C2AP NSMAF NSMCE4A NSUN2 NUDT17 NUP160 ORC4 OXA1L OXNAD1 P3H1 PACC1 PARP2 PCYT2 PHF20L1 PIP4K2C PPP1R12A PRELID2 PRKRIP1 PSMC6 QTGAL RAD1 RAD50 RALGDS RASA2 RBM18 RIDA RIOK1 RIPOR1 RNPEP RPL7L1 RWDD4 SACM1L SEPTIN2 SEPTIN6 SF3B1 SIRT7 SLC22A17 SLC25A13 SLC35A1 SLC35D4 SLC35H1 SLC38A10 SLC43A1 SLC43A3 SLC75A1 SNRPN SNW1 SRSF6 SYVN1 TANK TBC1D13 TCEA2 TCF25 TEX30 TMED5 TMEM161A TMEM218 TMF1 TPGS2 TRIM33 TRIM4 TSLIG3C TTC24 TTI1 UBA7 UBE2J2 UGP2 USP15 UXS1 VBP1 VEZF1 WASHC4 WDR11 XPO6 YY1AP1 ZC3H14 ZDHHC16
Column: BNEO_NEO-2024-000213-mmc4.xlsx-Total_events-GeneID; BNEO_NEO-2024-000213-mmc4.xlsx-Total_events-geneSymbol

Genes (149): ABTB1 ACCS ACSL1 AMT ANAPC7 ANKHD1 ANKLE2 ANKRD16 ATF6B B4GALT3 BAX BRD2 C1orf35 CCDC107 CCSER2 CDC27 CDK10 CEP70 CHD2 CHTF18 CIITA CLCC1 CNOT9 COPS3 CRELD1 CRYZL1 CSNK1D CXXC1 DAGLB DECR2 DENND4C DHX15 DOCK2 DVL2 ECD EED EI24 EIF2B4 ERCC3 ERGIC3 FAAH FAM193B FLAD1 FTCDNL1 FZD3 GPR108 GTF2I HARS2 HCFC1 HINT2 HMGN5 HSH2D HSPBP1 IFI27L1 IL17RC INO80D INTS14 IRF3 ITGB2 ITSN2 KCNN4 KIT KNOP1 LCMT1 LEO1 LRRC34 LYSMD2 MAP3K7 MCTP1 METTL3 MGA MICAL1 MITD1 MKRN1 MPL MRPS18C MZB1 NAP1L4 NAXD NBPF14 NCBP2 NR1H3 NR2C2AP NSMAF NSMCE4A NSUN2 NUDT17 ORC4 OXA1L P3H1 PACC1 PARP2 PCYT2 PHF20L1 PIP4K2C PPP1R12A PRELID2 PRKRIP1 PSMC6 QTGAL RAD1 RAD50 RALGDS RASA2 RBM18 RIDA RIOK1 RIPOR1 RPL7L1 RWDD4 SACM1L SEPTIN2 SEPTIN6 SF3B1 SIRT7 SLC22A17 SLC25A13 SLC35A1 SLC35D4 SLC35H1 SLC38A10 SLC43A1 SLC43A3 SNRPN SNW1 SRSF6 SYVN1 TANK TBC1D13 TCEA2 TCF25 TEX30 TMEM161A TMEM218 TPGS2 TRIM4 TSLIG3C TTC24 TTI1 UBA7 USP15 UXS1 VBP1 VEZF1 WASHC4 WDR11 XPO6 ZC3H14 ZDHHC16
Column: BNEO_NEO-2024-000213-mmc4.xlsx-HSC_events-GeneID; BNEO_NEO-2024-000213-mmc4.xlsx-HSC_events-geneSymbol

Genes (119): ABCB7 ABTB1 AMT ANKHD1 ANKLE2 ANKRD16 ARHGEF39 ATXN7 B4GALT3 BRD2 C1orf35 CCDC107 CDC27 CDK11A CEP70 CHTF18 CIITA CLCC1 CRELD1 CXXC1 DDX55 DECR2 DENND4C DROSHA DVL2 EED EI24 ERCC3 ERGIC3 ETAA1 FAAH FBXO9 FN3KRP FTCDNL1 GPR108 GTF2I HARS2 HINT2 HSH2D HSPBP1 IFI27L1 IFNAR1 IL17RC INO80D ITGB2 ITSN2 KCNN4 KEL KIT LCMT1 LYSMD2 MAP3K7 ME2 MED6 MGA MPL MTDH NAP1L4 NAXD NBPF14 NR1H3 NSMAF NSMCE4A NSUN2 NUDT17 NUP160 ORC4 OXA1L OXNAD1 PACC1 PARP2 PCYT2 PHF20L1 PIP4K2C PRELID2 PRKRIP1 PSMC6 QTGAL RAD1 RAD50 RASA2 RBM18 RIDA RIOK1 RIPOR1 RNPEP RPL7L1 SACM1L SEPTIN2 SEPTIN6 SIRT7 SLC22A17 SLC25A13 SLC35A1 SLC38A10 SLC43A1 SLC43A3 SLC75A1 SNRPN SNW1 SRSF6 SYVN1 TCEA2 TCF25 TEX30 TMEM161A TMEM218 TMF1 TPGS2 TRIM33 TTI1 UBA7 UBE2J2 UGP2 UXS1 VEZF1 WASHC4 YY1AP1 ZDHHC16
Column: BNEO_NEO-2024-000213-mmc4.xlsx-MEP_events-GeneID; BNEO_NEO-2024-000213-mmc4.xlsx-MEP_events-geneSymbol

Paper: PMC12082108
